Gene lists read by software from the paper's tables and supplementary files (Rummagene). Names were converted to human gene symbols, whatever the organism studied; row order is not kept.

Genes (13): MT-ND4, MT-ND6, MT-ND1, MT-ATP8, MT-CYB, MT-ATP6, MT-ND4L, MT-ND5, MT-CO1, MT-CO3, MT-ND2, MT-CO2, MT-ND3
Column: pone.0307036.s003.xlsx-S3_Table-Unnamed_3; pone.0307036.s005.xlsx-S5_Table-Unnamed_1

Genes (11): MT-ND2, MT-ND6, MT-ND5, MT-ND4, MT-ND1, MT-CO3, MT-CYB, MT-CO2, MT-ATP6, MT-ATP8, MT-ND3
Column: pone.0307036.s004.xlsx-S4_Table-Unnamed_3

Paper: PMC11239017
